Source: Rummagene, which extracts columns of genes from supplementary tables. Genes are given as human symbols even where the study used another organism, and not in the table's order.

Genes (370): A1BG, ABI3, ABRACL, ACAA1, ACTB, ADAM19, ADGRG1, ADRB2, AHCY, ANXA2, AOAH, AP1G2, APMAP, APOBEC3G, APRT, AQP3, ARAP2, ARHGAP15, ARID5B, ATP5PD, B2M, BATF, BCL3, BEX3, BIRC3, BTG1, BTG2, C12orf75, C1orf162, C1orf21, CAPG, CCL4, CCL4L2, CCL5, CCR4, CCR6, CCR7, CCR8, CD2, CD27, CD28, CD300A, CD3D, CD3E, CD52, CD69, CD74, CD99, CDC25B, CDKN1A, CDKN2D, CHST12, CIMAP1B, CLEC2B, CLIC3, CLN5, CLU, CMC1, CMSS1, CMTM8, CORO2A, COTL1, CRIP2, CSGALNACT1, CST7, CTSA, CTSC, CTSD, CTSW, CX3CR1, CXCR3, CXCR4, CYSLTR1, CYTIP, DARS1, DDIT3, DDIT4, DGKA, DHRS3, DNAJC1, DUSP2, EEF1A1, EEF1B2, EEF1G, EEF2, EFHD2, EIF3E, EIF3I, EIF3L, EIF4EBP1, EMP3, EOMES, EPS8L2, F2R, FAAH2, FANK1, FBXL8, FCRL6, FGFBP2, FOXP3, FTH1, FUT7, FXYD1, FXYD5, FXYD7, FYN, GADD45GIP1, GAPDH, GBP5, GDI1, GIMAP5, GLB1, GLIPR2, GNA15, GNLY, GPR15, GPR171, GPR183, GSTK1, GZMA, GZMB, GZMH, GZMK, GZMM, H1-4, H3-3B, H4C3, HAPLN3, HCST, HINT1, HLA-A, HLA-B, HLA-C, HLA-DPA1, HLA-DPB1, HLA-E, HOPX, HSP90AB1, ICAM2, ICOS, ID1, ID3, IFITM1, IFITM2, IFNGR2, IFT38, IGFBP3, IKBKE, IL18RAP, IL2RA, IL32, IL6R, IL6ST, INPP4B, INTS10, IRF1, ITGA4, ITGB2, ITM2C, JUN, JUNB, KLF2, KLRD1, KLRG1, KLRK1, LAPTM5, LBH, LCP1, LDHB, LDOC1, LEF1, LGALS1, LGALS3, LIMS1, LIMS2, LITAF, LMNA, LPAR6, LRRC32, LSP1, LTB, LUZP1, LY96, LYAR, MAL, MATK, MFGE8, MFHAS1, MIF, MPRIP, MRPL10, MT-ATP6, MT-CO1, MT-CO2, MT-CO3, MT-CYB, MT-ND1, MT-ND2, MT-ND3, MT-ND4, MT-ND4L, MT-ND5, MTHFD2, MVP, MX2, MYC, NACA, NBPF15, NDUFA12, NEFL, NFKBIZ, NKG7, NLRP1, NME2, NOSIP, NPDC1, NR1D1, NSG1, OASL, OXA1L, OXNAD1, PABPC1, PAG1, PASK, PAXX, PCSK1N, PDCD5, PDP1, PFKL, PGK1, PI16, PIM1, PIM2, PIM3, PKIA, PKM, PLAAT3, PLAAT4, PLEK, PLP2, PLSCR3, PPP1R14B, PRDM1, PRDX1, PRDX2, PRF1, PRSS23, PRXL2C, PSMB9, PSME2, PTGDR, PTPN13, PTPRC, PYHIN1, RABGAP1L, RACK1, RAN, RAP1B, RASSF1, RCAN3, RCBTB2, RHOC, RNASET2, RORC, RPL10, RPL10A, RPL11, RPL12, RPL13, RPL15, RPL17, RPL18, RPL18A, RPL19, RPL22, RPL28, RPL29, RPL32, RPL34, RPL36AL, RPL4, RPL5, RPL6, RPL8, RPL9, RPLP0, RPLP1, RPS12, RPS13, RPS16, RPS17, RPS18, RPS2, RPS21, RPS24, RPS25, RPS3, RPS4X, RPS5, RPS6, RPS8, RPS9, RPSA, RTKN2, S100A10, S100A11, S100A4, S100A6, S1PR5, SAMD3, SARAF, SELL, SEPTIN10, SEPTIN7, SERINC5, SGK1, SH2D2A, SLAMF7, SLC25A6, SLC2A3, SNED1, SOCS1, SOCS3, SOD1, SOD2, SPINT2, SRGN, STK17A, STOM, SYNE1, SYNGR2, SYTL2, TAF9B, TBX21, TCF7, TENT5C, THEM4, THOC3, TIAM1, TIMP1, TKT, TLE5, TMEM123, TMEM71, TMSB10, TNFAIP3, TNFRSF1A, TNFRSF4, TPT1, TRADD, TRAF1, TRAT1, TRIB2, TSHZ2, TSPAN18, TTC38, TTC39C, TYMP, UBXN11, USP28, VIM, VOPP1, YBX1, YWHAB, YWHAQ, ZBP1, ZC2HC1A, ZEB2, ZFP36, ZNF683
Column: can-22-0112_table_s2_s4_s5_s6_and_s7_suppst2-st77.xlsx-Table_S4A-Supplementary_Table_4A
Caption: Supplementary Table 2, 4, 5, 6, 7  Click here for additional data file

Genes (349): A1BG, ABHD13, ACTB, ADGRG1, ADRB2, AIRE, ALOX5AP, ANKRD27, ANXA2, ANXA5, APBA2, APOBEC3G, APOBEC3H, AQP3, ARAP2, ARHGAP15, ARHGAP30, ARHGAP35, ARPC5L, ATP10A, ATP5MC2, B3GALT4, BICD1, BST2, BTG1, BTN3A2, C12orf75, C1orf162, C1orf21, CACYBP, CALCOCO2, CAMK4, CAPG, CCL3, CCL3L1, CCL4, CCL4L2, CCL5, CCR4, CCR5, CCR6, CD2, CD247, CD27, CD300A, CD3D, CD3E, CD52, CD55, CD74, CD81, CD82, CHCHD10, CHMP4B, CHST12, CIRBP, CLEC2B, CLEC2D, CLIC3, CLU, CMC1, COLGALT2, CRIP1, CRTAM, CST7, CTSC, CTSH, CTSW, CX3CR1, CXCR3, CXCR4, CYSLTR1, DDIT4, DNAJB1, DNAJC1, DTHD1, E2F3, EDARADD, EEF1A1, EEF2, EFHD2, EGLN3, EIF3L, EMP3, ENTPD5, F2R, FANK1, FBLN5, FCRL6, FGFBP2, FGR, FKBP11, FLT3LG, FN3K, FOXP3, FOXRED1, FTH1, FTL, FUT7, FXYD2, FXYD5, FYN, GBP5, GIMAP1, GIMAP5, GIMAP7, GNLY, GPR15, GRAMD1C, GRAP, GSTK1, GUK1, GZMA, GZMB, GZMH, GZMK, GZMM, H3-3B, HAPLN3, HCST, HINT1, HLA-A, HLA-B, HLA-C, HLA-DPA1, HLA-DPB1, HOPX, IARS2, IFITM1, IFITM2, IFNGR1, IFNGR2, IGFBP3, IKZF3, IL2RA, IL2RB, IL32, IL7R, IL9R, INO80D, IQGAP1, IRF1, ITGA4, ITGB2, ITGB7, ITM2A, ITM2C, JUN, JUNB, KBTBD4, KDSR, KLF6, KLRG1, KLRK1, LAPTM5, LBH, LCP1, LDHB, LDLRAD4, LDLRAP1, LEF1, LGALS1, LGALS3, LIMS1, LITAF, LMNA, LMO4, LPAR6, LTB, LYAR, MAL, MATK, MIF, MPP1, MPRIP, MRPL10, MRPS6, MSRB1, MT-CO1, MT-CO2, MT-CO3, MT-ND2, MT-ND4, MYC, MYL12A, NACA, NDUFA12, NEDD4L, NICOL1, NKG7, NME2, NPDC1, NPM1, NR1D1, NT5E, NUCB2, OASL, OFD1, PABPC1, PAFAH2, PAG1, PAM, PASK, PAXX, PCED1B, PCSK1N, PEBP1, PELO, PFKP, PGK1, PI16, PIM2, PITPNC1, PKIA, PKM, PLAAT4, PLEK, PLP2, PNRC1, PPA1, PPP1R14B, PRDX4, PRF1, PRNP, PRSS23, PSME2, PTGDR, PTGES2, PTPN13, PTPN4, PTPN7, PTPRC, PTPRM, PTPRN2, PVRIG, PYHIN1, RCAN3, RCBTB2, RGCC, RNASET2, RORC, RPL10, RPL10A, RPL11, RPL12, RPL13, RPL15, RPL17, RPL18A, RPL19, RPL21, RPL22, RPL23A, RPL29, RPL3, RPL32, RPL34, RPL36AL, RPL37, RPL4, RPL6, RPL7A, RPL8, RPLP0, RPLP1, RPS12, RPS13, RPS15A, RPS16, RPS18, RPS2, RPS20, RPS24, RPS3, RPS4X, RPS5, RPS6, RPS9, RPSA, RSL1D1, RTKN2, RUNX3, S100A10, S100A11, S100A4, S100A6, S100PBP, S1PR5, SAMD3, SEPTIN10, SERP1, SLAMF7, SLC2A3, SMCO4, SMIM29, SON, SORL1, SPTAN1, SRGN, SSR4, STAT1, STK17A, STOM, STUB1, SYNE1, SYNE2, SYNGR1, SYTL1, TBX21, TBXAS1, TC2N, TIAM1, TIGIT, TIMP1, TMED2, TMEM123, TMEM64, TMSB10, TNFAIP3, TNFRSF4, TNFSF13B, TPI1, TPRG1, TPT1, TRABD2A, TRADD, TRERF1, TSHZ2, TTC39C, TUT7, TXN, TYROBP, U2AF1L4, UBA52, UPP1, USP10, USP28, VIM, WIPF1, XCL2, YBX1, YPEL3, YWHAB, YWHAH, ZBTB38, ZC2HC1A, ZEB2, ZNF322, ZNF683
Column: can-22-0112_table_s2_s4_s5_s6_and_s7_suppst2-st77.xlsx-Table_S4A-Unnamed_6
Caption: Supplementary Table 2, 4, 5, 6, 7  Click here for additional data file

Genes (435): ACTB, ACTG1, ACTR2, ACTR3, ADAM23, ADRM1, ADTRP, ALOX5AP, ANXA2, ANXA5, APOBEC3C, APOBEC3D, APOBEC3G, APOBEC3H, AQP3, ARHGAP10, ARHGAP4, ARHGAP9, ARHGDIA, ARID5A, ARPC1B, ATP1B1, ATP8A1, B2M, BAG3, BATF, BCL3, BIRC2, BIRC3, BLVRA, BRD2, BTG1, BTG2, C1orf162, C1orf21, CALCOCO2, CAPG, CAPZB, CBLB, CCDC107, CCDC136, CCDC141, CCL20, CCL3, CCL4, CCL4L2, CCL5, CCR4, CCR6, CCR8, CD14, CD2, CD27, CD3D, CD3E, CD44, CD5, CD52, CD55, CDC25B, CDC42SE1, CDCA7, CDKN1A, CDKN1B, CDKN2D, CELF2, CFL1, CISH, CLEC2B, CLIC1, CLIC3, CLIC5, CLN5, CLU, CMC1, CMTM6, COLGALT2, COTL1, COXFA4L3, CPNE2, CRACR2A, CRIP2, CSGALNACT1, CST7, CTSA, CTSD, CTSH, CXCL1, CXCL8, CXCR3, CXCR4, CYCS, CYSLTR1, DDIT4, DDX21, DERA, DHRS3, DNAJB1, DNAJC1, DOK2, EDARADD, EEIG1, EGLN3, EGR1, EIF2AK2, EIF3A, EMP3, ENO1, ENTPD1, EOMES, F2R, FAM43A, FANK1, FAS, FCER1G, FGFBP2, FKBP11, FLI1, FLNA, FLT3LG, FOXP3, FTH1, FURIN, FUT7, FXYD2, FYB1, FYN, GBP1, GIMAP4, GIMAP5, GIMAP7, GLRX, GNLY, GPR15, GRAP2, GSPT1, GSTK1, GTF3A, GZMA, GZMB, GZMH, GZMK, GZMM, H4C3, HAPLN3, HERPUD1, HIVEP1, HLA-B, HLA-DQA1, HLA-DRB1, HLA-DRB5, HOPX, HPGD, HSP90AB1, IER2, IFI27, IFI30, IFI6, IFIT1, IFIT2, IFIT3, IFITM1, IFITM2, IFITM3, IFNGR2, IGFBP3, IL17RE, IL1B, IL1R1, IL21R, IL2RA, IL2RB, IL32, IL4R, IL6R, IL7R, ISG15, ITGA1, ITGA4, ITGA5, ITGB1, ITGB7, ITM2A, ITM2C, JAK3, JPT1, JUN, JUNB, KDSR, KLF2, KLRG1, LAG3, LAMTOR4, LAPTM5, LBH, LDLRAD4, LEF1, LGALS1, LGALS3, LGALS9, LIME1, LIMS1, LMNA, LMO4, LPAR6, LRRFIP1, LTB, LUZP1, LY96, LYAR, MACROH2A1, MAD1L1, MAP3K8, MATK, MEOX1, METTL9, MIF, MMP25, MMP9, MRPL10, MS4A1, MSC, MT-ATP6, MT-CO1, MT-CO2, MT-CO3, MT-CYB, MT-ND1, MT-ND2, MT-ND3, MT-ND4, MT-ND4L, MT-ND5, MT2A, MTHFD2, MVP, MYD88, MYL12A, MYO1G, NAA50, NBPF14, NCALD, NCR3, NDUFA12, NDUFB2, NICOL1, NKG7, NME2, NPDC1, NPM1, NQO2, NR1D1, NSD3, NSG1, NSMCE1, NXPH4, OTULINL, OXNAD1, PAICS, PALM2AKAP2, PARP9, PASK, PAXX, PCNA, PCSK1N, PDCD4, PDE4DIP, PDIA6, PDLIM2, PFKP, PFN1, PI16, PIH1D1, PIK3R1, PIM2, PKIA, PKM, PLA2G7, PLAAT4, PLD1, PLEK, PLP2, PLSCR3, PMEPA1, PMVK, PPA1, PPIB, PPP1R14B, PPP2R2B, PRDX1, PRDX2, PRDX4, PRF1, PSME2, PTGDR, PTPN13, PTPRN2, PXN, PYHIN1, R3HDM4, RAB11FIP1, RABGAP1L, RAN, RBM17, RBX1, RCAN2, RCAN3, RCBTB2, REXO2, RGCC, RGS10, RGS2, RHOA, RNASET2, RNF19A, RNH1, RORA, RORC, RPL10, RPL10A, RPL12, RPL18A, RPL22, RPL28, RPL4, RPLP0, RPLP1, RPP40, RPS14, RPS15A, RPS17, RPS18, RPS19, RPS2, RPS27, RPS27A, RPS3, RPS6, RPS8, RPS9, RPSA, RSAD2, S100A10, S100A11, S100A4, S100A6, S100A8, S100PBP, SACS, SAMD3, SAMHD1, SCPEP1, SCRN2, SEC61B, SEC61G, SEPTIN10, SEPTIN11, SEPTIN7, SETD2, SIRAL2, SIT1, SKAP1, SLAMF7, SLC16A1, SLC35G1, SMCO4, SNED1, SNRPA1, SNU13, SOCS2, SOCS3, SOD1, SPATS2L, SPTAN1, SRGN, SSR4, ST6GALNAC1, STAM, STAT1, STAT2, STING1, STK17A, STOM, SUB1, SYNE2, TAP1, TBC1D4, TBCD, TC2N, TGFBR2, THBS1, TIAM1, TMED8, TMEM123, TMSB10, TNFAIP3, TNFRSF18, TNFRSF1B, TNFRSF25, TNFRSF4, TOB1, TOMM7, TPM4, TPRG1, TPT1, TRABD2A, TRADD, TRERF1, TRIB2, TSHZ2, TTF2, TTN, TXN, TYMP, TYROBP, U2AF1L4, UBE2N, UBXN11, UPP1, UQCRB, VAMP8, VIM, VNN2, XCL1, XRCC6, YARS1, YBX1, YPEL3, YWHAB, YWHAH, ZBTB20, ZC2HC1A, ZCCHC18, ZEB2, ZNRF1
Column: can-22-0112_table_s2_s4_s5_s6_and_s7_suppst2-st77.xlsx-Table_S4A-Unnamed_12
Caption: Supplementary Table 2, 4, 5, 6, 7  Click here for additional data file

Genes (245): ABI3, AIRE, ALOX5AP, ANKRD49, ANXA2, APOBEC3G, APRT, AQP3, ARID5B, BATF, BCL3, BSG, BTG1, BTG2, C12orf75, C1orf162, C1orf21, CAPG, CCDC85B, CCL4, CCL5, CCR4, CCR6, CCR7, CD2, CD38, CD3D, CD3E, CD44, CD52, CD55, CD69, CD74, CDC25B, CDKN2D, CHST12, CIAO2B, CLEC2B, CLIC3, COX5A, CRIP2, CSGALNACT1, CST7, CTSC, CTSW, CX3CR1, CXCR3, CXCR4, CYSLTR1, DDIT4, E2F3, EFHD2, EGLN3, EIF3A, EMP3, EOMES, F2R, FAAH2, FAS, FCRL3, FCRL6, FGFBP2, FRY, FTH1, FXYD5, FYN, GBP1, GIMAP5, GIMAP6, GIMAP7, GLB1, GNA15, GNLY, GPR15, GPR171, GPR183, GSTK1, GZMA, GZMB, GZMH, GZMK, GZMM, H1-4, HCST, HLA-A, HLA-B, HLA-C, HLA-DPA1, HLA-DPB1, HLA-DRB1, HMGA1, HOPX, ICAM2, ICOS, ID3, IFI27, IFIT1, IFIT2, IFIT3, IFITM1, IFITM2, IFITM3, IL2RA, IL6R, IL7R, IRF7, ISG15, ISG20, ITGA4, ITGB2, ITM2C, JUN, JUNB, KDSR, KLRD1, KLRG1, KLRK1, LAG3, LAMP3, LAP3, LAPTM5, LBH, LDLRAD4, LGALS1, LGALS3, LGALS9, LMNA, LPAR6, LSP1, LTB, LUZP1, LYAR, M6PR, MAL, MAP3K1, METTL8, MFHAS1, MIF, MPRIP, MRPL10, MT-CO1, MT2A, MX1, MX2, MYL12A, NDUFA12, NFKBIA, NKG7, NME2, NPDC1, NQO2, NR1D1, PATL2, PAXX, PCSK1N, PDE4DIP, PGAP1, PIM2, PKIA, PLAAT4, PLEC, PLEK, PLP2, PLSCR1, PPHLN1, PPP1R14B, PRDM1, PRDX1, PRF1, PRNP, PRSS23, PTP4A2, PTPN4, PXN, RASAL3, RCAN3, RCBTB2, RGS1, RNASET2, RPL11, RPL12, RPL18A, RPL19, RPL28, RPL32, RPL7A, RPL8, RPLP0, RPLP1, RPS12, RPS15A, RPS16, RPS19, RPS2, RPS26, RPS5, RPS7, RPS9, RTKN2, S100A10, S100A11, S100A4, S100A6, SAMD3, SAMHD1, SASH3, SAT1, SERINC5, SERP1, SLAMF7, SLC10A4, SLC2A3, SMAD7, SOCS1, SOCS3, ST6GALNAC1, ST8SIA1, STX11, SUGP2, SYTL2, TBCD, TBX21, TESPA1, THADA, THOC3, TIFA, TMEM87B, TNFAIP3, TNFRSF1A, TNFRSF25, TNFSF10, TP53INP1, TPT1, TRADD, TSEN54, TSHZ2, TTC39C, UGP2, UQCRB, VIM, YWHAB, ZEB2, ZFP36, ZFP36L2, ZNF683
Column: can-22-0112_table_s2_s4_s5_s6_and_s7_suppst2-st77.xlsx-Table_S4A-Unnamed_18
Caption: Supplementary Table 2, 4, 5, 6, 7  Click here for additional data file

Genes (57): ALOX5AP, APOBEC3G, AQP3, CAPG, CCL20, CCL4, CCL5, CCR4, CCR6, CDKN1A, CRIP1, CST7, CTSH, CXCR3, DDIT4, EMP3, F2R, FGFBP2, FOXP3, FUT7, GIMAP4, GNLY, GPR15, GSTK1, GZMA, GZMB, GZMH, GZMK, HPGD, IFI6, IL32, IL7R, ISG15, ITGA4, JUNB, LBH, LGALS1, LGALS3, LMNA, LMO4, LTB, LYAR, MT2A, MYL12A, NKG7, PLP2, PPP1R14B, PTPN13, RCBTB2, RPS24, S100A11, S100A4, S100A6, TNFRSF25, VIM, ZC2HC1A, ZNF683
Column: can-22-0112_table_s2_s4_s5_s6_and_s7_suppst2-st77.xlsx-Table_S4A-Unnamed_24
Caption: Supplementary Table 2, 4, 5, 6, 7  Click here for additional data file

Genes (475): A1BG, ABI3, ACTB, ACTG1, ACTN1, ADAM23, ADGRG1, ADRB2, ADTRP, AEN, AHNAK, AK5, ALOX5AP, ANK1, ANXA1, AOAH, APMAP, APOBEC3G, APOBEC3H, APP, APRT, AQP3, AREG, ARHGDIB, ARHGEF1, ARL6IP5, ARMH1, ARPC2, ATP8A1, B2M, BATF, BAZ1A, BEX2, BEX3, BEX4, BIRC3, BLOC1S1, BST2, BTF3, BTG1, BTG2, C12orf75, C1orf162, C1orf21, CALM1, CAP1, CAPG, CCL4, CCL4L2, CCL5, CCNG1, CCR4, CCR6, CCR7, CD2, CD27, CD28, CD300A, CD3E, CD3G, CD52, CD55, CD63, CD69, CD7, CD74, CD99, CDC42EP3, CDKN1A, CDKN2D, CEP68, CFAP36, CFL1, CHMP7, CHN1, CHST12, CLIC1, CLIC3, CLMB, CLN5, CMC1, CMTM8, CORO1A, COTL1, CPNE7, CRIP1, CRIP2, CSGALNACT1, CST7, CTSA, CTSC, CTSD, CTSL, CTSW, CX3CR1, CXCR3, CXCR4, CXCR5, CXCR6, CYB5A, CYBA, CYSLTR1, DDIT4, DGKA, DHRS7, DNAJC1, DNPH1, DOK2, DPP4, DUSP10, DUSP2, DUSP4, EEF1A1, EEF1B2, EEF1G, EEF2, EFHD2, EIF2S3, EIF3E, EIF3L, EIF4EBP1, EMP3, EOMES, EPHX2, ETV6, F2R, FAAH2, FBL, FBLN7, FCMR, FCRL6, FGFBP2, FGR, FHL1, FLNA, FOS, FOXP1, FUT7, FXYD5, FXYD7, GAPDH, GCSAM, GIMAP1, GIMAP5, GIMAP7, GLIPR2, GNLY, GPR15, GPR171, GPR183, GRAMD1C, GRAP, GUK1, GYG1, GZMA, GZMB, GZMH, GZMK, GZMM, H3-3A, H3-3B, H4C3, HAPLN3, HCST, HINT1, HLA-A, HLA-B, HLA-C, HLA-DMA, HLA-DPA1, HLA-DPB1, HLA-DQA1, HLA-DQA2, HLA-DQB1, HLA-DRA, HLA-DRB1, HLA-DRB5, HLA-E, HOPX, HPCAL1, HPCAL4, HSP90AB1, HSPD1, ICAM2, ICOS, ID3, IFITM1, IFITM2, IFITM3, IFNGR2, IL18RAP, IL23A, IL2RG, IL32, IL6R, IL7R, IMPDH2, INPP4B, IRF1, IRS2, ITGB1, ITGB2, ITM2C, JUN, JUNB, KDSR, KIF2A, KIR3DL2, KLRD1, KLRG1, KLRK1, LAIR2, LAPTM5, LBH, LCP1, LDHB, LDLRAD4, LDOC1, LEF1, LEPROTL1, LGALS1, LGALS3, LIMD2, LIME1, LIMS1, LITAF, LRRN3, LSP1, LSR, LTB, LY6E, LY96, LYAR, MAL, MAP3K1, MARCKSL1, MATK, MCUB, MIF, MPRIP, MRPL10, MSC, MT-ATP6, MT-CO1, MT-CO2, MT-CO3, MT-CYB, MT-ND1, MT-ND2, MT-ND3, MT-ND4, MT-ND4L, MT-ND5, MT-ND6, MX2, MYC, MYH9, MYL12A, MYL12B, MYL6, MYO1F, MYO1G, N4BP3, NACA, NAP1L1, NDUFV2, NELL2, NFKBIA, NFKBIZ, NHERF1, NKG7, NME2, NOSIP, NPC2, NPM1, OASL, OAZ1, PABPC1, PAICS, PASK, PAXX, PDCD4, PFN1, PIK3IP1, PIM1, PIM2, PIM3, PKIA, PLAAT3, PLAAT4, PLEK, PLK3, PLSCR3, POU2F2, PPP1R14B, PPP1R15A, PPP1R18, PRDM1, PRF1, PROK2, PRR5L, PRSS23, PSMB9, PTGDR, PTMS, PTPN13, PTPN7, PTPRC, PTPRE, PYHIN1, R3HDM4, RAB27A, RABAC1, RABGAP1L, RAC2, RACK1, RAP1B, RASSF1, RCAN3, REEP5, RGS1, RHOC, RNASET2, RORC, RPL10, RPL10A, RPL11, RPL12, RPL13, RPL13A, RPL15, RPL17, RPL18, RPL18A, RPL19, RPL21, RPL22, RPL24, RPL26, RPL28, RPL29, RPL3, RPL30, RPL32, RPL34, RPL35A, RPL36, RPL36A, RPL36AL, RPL37, RPL38, RPL39, RPL4, RPL41, RPL5, RPL6, RPL7, RPL7A, RPL8, RPL9, RPLP0, RPLP1, RPLP2, RPS10, RPS12, RPS13, RPS14, RPS15, RPS15A, RPS16, RPS17, RPS18, RPS19, RPS2, RPS21, RPS23, RPS25, RPS27A, RPS27L, RPS28, RPS3, RPS3A, RPS4X, RPS5, RPS6, RPS8, RPS9, RPSA, RSL1D1, RSRP1, S100A11, S100A4, S1PR5, SAMD3, SARAF, SASH3, SCML1, SELL, SEPTIN7, SERF2, SERINC5, SERP1, SGK1, SH2D2A, SH3BGRL3, SH3YL1, SLAMF7, SLC25A6, SLC2A3, SLC40A1, SLC7A6, SMAD7, SMKR1, SOCS1, SOCS3, SPINT2, SPON1, SRGN, STAT3, STK17A, SYNE1, SYPL1, SYTL2, TAF9B, TBC1D2B, TBX21, TCEA3, TCF7, TENT5C, TESPA1, TFAP4, TGFBR3, THOC3, TIAM1, TIFA, TIMP1, TKT, TKTL1, TLE5, TMA7, TMEM123, TMEM45B, TMSB10, TMSB4X, TNFAIP3, TNFRSF25, TNFRSF4, TNFSF13B, TNFSF8, TPRG1, TPT1, TRADD, TRAF1, TRAT1, TRIB2, TSEN54, TSHZ2, TTC38, TXK, UBB, UBC, USP10, UXS1, VAMP2, VIM, WNT7A, YWHAQ, ZBP1, ZBTB38, ZEB2, ZFP36, ZFP36L2, ZNF101, ZNF518B, ZNF683
Column: can-22-0112_table_s2_s4_s5_s6_and_s7_suppst2-st77.xlsx-Table_S4B-Supplementary_Table_4B
Caption: Supplementary Table 2, 4, 5, 6, 7  Click here for additional data file

Genes (227): ACTB, ACTG1, ACTN4, AHNAK, AIF1, ALOX5AP, ANXA1, APMAP, APOBEC3G, AQP3, ARHGEF1, ARPC2, ARPC3, ATP2B4, ATP5F1E, ATP5MF, B2M, BST2, C12orf75, C1orf21, CAP1, CASP1, CCL4, CCL5, CCR6, CD2, CD3D, CD3E, CD3G, CD52, CD74, CD99, CFL1, CHST12, CLIC1, CLIC3, CMC1, CORO1A, CRIP1, CST7, CTSC, CTSW, CXCR3, CYBA, DDIT4, DDX24, DNAJC1, DOK2, DPYD, DUSP4, DYNC1H1, EEF1A1, EEF1B2, EEF1G, EEF2, EFHD2, EIF3E, F2R, FCER1G, FCRL6, FGFBP2, FLNA, FOS, FTH1, FTL, FXYD5, GAPDH, GNLY, GPR15, GZMA, GZMB, GZMH, GZMK, GZMM, HCST, HINT1, HLA-A, HLA-B, HLA-C, HLA-DMA, HLA-DPA1, HLA-DPB1, HLA-DQA1, HLA-DQA2, HLA-DRA, HLA-DRB1, HLA-DRB5, IDH2, IFNGR2, IL2RB, IL32, IL7R, IQGAP1, ITGA4, ITGB1, ITGB2, ITM2C, JPT1, JUN, KLF6, KLRG1, LCP1, LDHB, LGALS3, LIME1, LITAF, LSP1, LTB, LYAR, MAL, MATK, MT-CO1, MT-CO2, MYC, MYH9, MYL12A, MYL12B, MYL6, NACA, NHERF1, NKG7, NME2, NOSIP, NPM1, OASL, OAZ1, PABPC1, PASK, PAXX, PFN1, PLAAT3, PLAAT4, PLEK, PPP1CA, PPP1R14B, PPP1R18, PRF1, PRSS23, PSMB9, PTPRC, RAB27A, RAC2, RACK1, RAP1B, RPL10, RPL10A, RPL11, RPL12, RPL13, RPL14, RPL15, RPL17, RPL18, RPL18A, RPL19, RPL21, RPL22, RPL24, RPL26, RPL29, RPL3, RPL30, RPL32, RPL34, RPL35, RPL35A, RPL36, RPL36A, RPL37, RPL39, RPL4, RPL5, RPL6, RPL7, RPL8, RPL9, RPLP0, RPLP1, RPLP2, RPS10, RPS12, RPS13, RPS14, RPS15, RPS16, RPS18, RPS19, RPS2, RPS21, RPS23, RPS26, RPS27A, RPS28, RPS3A, RPS4X, RPS5, RPS6, RPS8, RPS9, RPSA, S100A4, SAMD3, SARAF, SERP1, SH3BGRL3, SON, SRGN, STK17A, SYNE1, TBC1D10C, TCF7, TIMP1, TMEM123, TMSB10, TMSB4X, TNFSF13B, TPRG1, TPT1, TUBB, UBB, USP28, WIPF1, XAF1, YWHAQ, ZBTB38, ZEB2, ZNF683
Column: can-22-0112_table_s2_s4_s5_s6_and_s7_suppst2-st77.xlsx-Table_S4B-Unnamed_6
Caption: Supplementary Table 2, 4, 5, 6, 7  Click here for additional data file

Genes (1132): A1BG, ABCB1, ABHD13, ABI3, ABRACL, ACTB, ACTG1, ADAM19, ADAM23, ADD3, ADGRE2, ADRB2, ADSL, AEN, AGTPBP1, AHCY, AHNAK, AHR, AJM1, AKR1C3, ALDOA, ALOX5, ALOX5AP, ANAPC13, ANK1, ANK3, ANO9, ANP32B, ANXA1, ANXA2, ANXA2R, ANXA5, ANXA6, AOAH, AP1G2, APBA2, APEX1, APMAP, APOBEC3C, APOBEC3D, APOBEC3G, APOBEC3H, APRT, AQP3, ARAP2, ARHGAP15, ARHGAP26, ARHGAP9, ARHGEF1, ARID5B, ARL4A, ARL6IP1, ARL6IP5, ARL6IP6, ARLN, ARPC1B, ARPC2, ARPC3, ARPC5L, ARRB2, ARRDC3, ASB1, ATIC, ATP1B1, ATP2B4, ATP5F1E, ATP5MG, ATP5PD, ATP5PF, ATP5PO, ATP6V0B, ATP8A1, B2M, B3GALT2, BATF, BAX, BBC3, BBLN, BCL2, BCL2A1, BCL3, BCL9L, BEX2, BEX3, BEX4, BIN1, BIRC3, BLOC1S1, BLVRA, BSG, BTF3, BTG1, BTG2, BTN3A2, C12orf57, C12orf75, C19orf53, C1QBP, C1orf162, C1orf21, CALCOCO2, CALHM6, CALM1, CAMK4, CANX, CAPG, CAPZB, CAST, CBLB, CCDC12, CCL20, CCL4, CCL5, CCND2, CCNG1, CCNH, CCR4, CCR5, CCR6, CCR7, CCR8, CCT4, CCT6A, CCT8, CD101, CD2, CD247, CD27, CD28, CD300A, CD3D, CD3E, CD3G, CD44, CD5, CD52, CD55, CD6, CD63, CD69, CD7, CD70, CD74, CD81, CD82, CD96, CD99, CDC123, CDC25B, CDC26, CDCA7, CDK5RAP1, CDKN1A, CDKN2D, CEBPD, CENPK, CENPV, CEP112, CFAP36, CFH, CFL1, CHCHD10, CHI3L2, CHMP2B, CHMP7, CHN1, CHST12, CHURC1, CIB1, CISH, CKLF, CLDND1, CLEC2B, CLEC2D, CLIC1, CLIC3, CLIC5, CLMB, CLN5, CLSTN3, CLU, CMC1, CMTM6, CMTM7, CMTM8, CNBP, CNN2, COA4, CORO1C, CORO2A, COTL1, COX20, COX4I1, COX5A, COX5B, COX6A1, COX6B1, COX7A2, COX7B, COX7C, COXFA4, CPNE7, CR1, CREM, CRIP1, CRIP2, CRYBG2, CSGALNACT1, CST3, CST7, CTSA, CTSB, CTSC, CTSD, CTSH, CTSL, CTSW, CUTA, CXCR3, CXCR4, CXCR5, CXCR6, CYB561, CYB5A, CYLD, CYSLTR1, CYTH3, CYTH4, DAPK2, DARS1, DDIT4, DDX21, DDX5, DEGS1, DEK, DENND10, DGKA, DHRS3, DNAJB1, DNAJC1, DNMT1, DNPH1, DOK2, DPP4, DPP7, DUSP10, DUSP16, DUSP2, DUSP4, DUT, DYNLL1, DYNLT3, E2F3, ECE1, EDARADD, EEF1A1, EEF1B2, EEF1G, EEF2, EEIG1, EFHD2, EGLN3, EHD4, EIF1, EIF2AK2, EIF2S3, EIF3A, EIF3D, EIF3E, EIF3G, EIF3H, EIF3I, EIF3L, EIF4A1, EIF4EBP1, EIF5A, ELK3, ELOVL4, ELOVL5, EMB, EML4, EMP3, ENO1, ENTPD1, EPHA1, EPHA4, EPS8L2, EPSTI1, ERAP1, ERGIC2, ERH, ERP29, ESYT1, ETS1, EXOSC5, F2R, FAAH2, FAM241A, FANK1, FAS, FASLG, FBL, FBLN5, FBLN7, FBXL8, FCMR, FDFT1, FGFBP2, FHIT, FHL1, FKBP11, FLI1, FLNA, FLT3LG, FOS, FOXP3, FRY, FTH1, FTL, FURIN, FUT7, FXYD1, FXYD2, FXYD5, FXYD7, FYB1, FYN, GAB3, GADD45GIP1, GALM, GALNT11, GALNT3, GALNT6, GAPDH, GBP1, GBP5, GCSAM, GDI1, GDI2, GEMIN7, GGA2, GIMAP1, GIMAP2, GIMAP4, GIMAP5, GIMAP7, GLB1, GLIPR1, GLIPR2, GLRX, GLTP, GLUL, GMFG, GNA15, GNAO1, GNB2, GNLY, GNPTAB, GPR15, GPR150, GPR171, GPR183, GPR55, GPR65, GRAMD1C, GSTK1, GSTM1, GSTO1, GTF3A, GYG1, GZMA, GZMB, GZMK, GZMM, H2AZ1, H4C3, HAPLN3, HAX1, HCST, HENMT1, HERC5, HINT1, HIVEP2, HLA-A, HLA-B, HLA-C, HLA-DMA, HLA-DMB, HLA-DPA1, HLA-DPB1, HLA-DQA1, HLA-DQA2, HLA-DQB1, HLA-DRA, HLA-DRB1, HLA-DRB5, HM13, HMGA1, HMOX2, HNRNPA0, HNRNPA1, HNRNPK, HNRNPLL, HNRNPUL1, HOPX, HPCAL1, HPGD, HPRT1, HSP90AB1, HSP90B1, HSPA5, HSPA8, HSPA9, HSPE1, HVCN1, ICAM2, ICAM3, ICOS, ID2, ID3, IDH2, IDS, IFI44, IFI44L, IFI6, IFIT1, IFIT3, IFITM1, IFITM2, IFITM3, IFNAR1, IFNG, IFNGR2, IGFBP3, IGFBP4, IL10RA, IL12RB2, IL17RE, IL18RAP, IL2RA, IL2RB, IL32, IL4I1, IL4R, IL6R, IL7R, IL9R, IMPDH1, IMPDH2, INPP4B, INPP5D, INTS10, IRS2, ISG15, ISG20, ITGA1, ITGA4, ITGA5, ITGB1, ITGB2, ITGB7, ITM2A, ITM2B, ITM2C, IVNS1ABP, JAGN1, JAK1, JAML, JPT1, JUN, JUNB, KCNN4, KDSR, KIAA0319L, KIF21A, KIF2A, KIF5C, KIR3DL2, KLF2, KLF3, KLRB1, KLRG1, KRAS, KRTCAP2, KTN1, LAG3, LAIR1, LAIR2, LAMP3, LAMTOR4, LAP3, LAPTM5, LBH, LBHD1, LCP1, LDHB, LDLRAD4, LDOC1, LEF1, LGALS1, LGALS3, LGALS3BP, LGALS9, LIMD2, LIME1, LIMS1, LITAF, LMAN1, LMNA, LMO4, LPAR6, LPCAT1, LRP10, LRRN3, LSM5, LSP1, LST1, LTA, LTB, LUC7L3, LUZP1, LY96, LYAR, LYN, MACF1, MAL, MAP2K7, MAP3K1, MAP3K4, MAP3K8, MAPK1IP1L, MAST4, MAT2B, MATK, MB21D2, MCTP2, MCUB, MEOX1, METTL9, MFHAS1, MFNG, MGAT4A, MICAL1, MICOS13, MIF, MKRN1, MPP1, MPRIP, MPST, MRPL10, MRPL41, MRPL52, MRPS18B, MRPS6, MS4A1, MSC, MT-ATP6, MT-CO1, MT-CO2, MT-CO3, MT-CYB, MT-ND1, MT-ND2, MT-ND3, MT-ND4, MT-ND4L, MT-ND5, MT1E, MT2A, MTCL3, MTHFD2, MVP, MX1, MX2, MXD4, MYC, MYD88, MYDGF, MYH9, MYL12A, MYL6, MYO16, MYO1F, MYO1G, MYOM2, MZT2B, N4BP3, NAA50, NAAA, NACA, NAP1L1, NAPRT, NBL1, NBPF15, NCALD, NCDN, NCOA7, NCR3, NDUFA11, NDUFA12, NDUFB11, NDUFB2, NDUFB4, NDUFB5, NDUFB6, NDUFB8, NDUFB9, NDUFS5, NDUFV2, NEDD4L, NEFL, NELL2, NFATC2, NFE2L2, NFKBIA, NHERF1, NHP2, NIBAN1, NICOL1, NKG7, NLRC3, NME2, NME4, NOL7, NOSIP, NPC2, NPDC1, NPM1, NQO2, NR1D1, NRIP1, NSD3, NSG1, NT5E, NUCB1, NUCB2, NUCLEOLIN, OAS1, OAS3, OASL, OCIAD2, OGT, OST4, OSTC, OSTF1, OTULINL, OXNAD1, P2RX5, P2RY10, PABPC1, PAFAH2, PAG1, PAICS, PALM2AKAP2, PARP8, PARP9, PASK, PATJ, PATL2, PAXX, PBXIP1, PCBP1, PCBP2, PCED1B, PCMT1, PCSK1N, PDCD4, PDCD5, PDE3B, PDE4D, PDE4DIP, PDE9A, PDIA6, PEBP1, PELO, PERP, PFKFB3, PFKL, PFN1, PGK1, PHLDB2, PHPT1, PI16, PIK3CG, PIK3IP1, PIM1, PIM2, PIM3, PITPNC1, PKIA, PKM, PLAAT3, PLAAT4, PLAC8, PLEC, PLEK, PLEKHA1, PLEKHF1, PLK3, PLOD1, PLP2, PLSCR1, PLSCR3, PMAIP1, PMEPA1, PMVK, POLR2L, POU2F2, PPA1, PPDPF, PPIB, PPP1R14B, PPP1R18, PPP2R2B, PPP5C, PRDM1, PRDX1, PRDX2, PRDX3, PRDX4, PRF1, PRKCB, PRKCH, PRKD3, PRKRA, PRMT2, PRNP, PRR13, PRR5L, PSMA2, PSMA6, PSMA7, PSMB1, PSMB2, PSMB3, PSMB4, PSMC5, PSMD8, PSME1, PSME2, PSPH, PSTPIP1, PTGES3, PTK2B, PTMS, PTPN12, PTPN13, PTPN22, PTPN4, PTPN7, PTPRC, PTPRE, PTPRN2, PTTG1IP, PVRIG, PYHIN1, R3HDM4, RAB27A, RAB27B, RAB33A, RAB37, RABAC1, RABGAP1L, RAC2, RACK1, RAN, RAP1B, RAP1GAP2, RARG, RASAL3, RASGRP1, RASSF1, RASSF5, RBM17, RBMS1, RBX1, RCAN3, RCBTB2, REEP3, REEP5, RETREG1, REXO2, RGCC, RGS10, RGS2, RGS9, RHBDD2, RHOA, RHOC, RHOF, RHOG, RILPL2, RNASET2, RNF166, RNF19A, RNH1, ROBO3, ROMO1, RORA, RORC, RPL10, RPL10A, RPL11, RPL12, RPL13, RPL13A, RPL14, RPL15, RPL17, RPL18, RPL18A, RPL19, RPL22, RPL22L1, RPL24, RPL26, RPL27, RPL28, RPL29, RPL3, RPL30, RPL31, RPL32, RPL34, RPL35, RPL35A, RPL36, RPL36A, RPL37, RPL39, RPL4, RPL41, RPL5, RPL6, RPL7, RPL7A, RPL8, RPL9, RPLP0, RPLP1, RPLP2, RPN1, RPS10, RPS12, RPS13, RPS14, RPS15, RPS15A, RPS16, RPS17, RPS18, RPS19, RPS2, RPS21, RPS23, RPS24, RPS25, RPS27, RPS27A, RPS27L, RPS28, RPS3, RPS3A, RPS4X, RPS5, RPS6, RPS6KA3, RPS6KA5, RPS8, RPS9, RPSA, RRP7A, RSAD2, RSL1D1, RSRP1, RTKN2, RTRAF, RUNX3, S100A10, S100A11, S100A4, S100A6, S100PBP, S1PR1, SAMD12, SAMD3, SAMHD1, SARAF, SASH3, SATB1, SCRN2, SEC11C, SEC61B, SEC61G, SELL, SEPTIN10, SEPTIN11, SEPTIN6, SEPTIN7, SERINC5, SERP1, SESN1, SETD2, SFMBT1, SFMBT2, SGK1, SGTB, SH2D1A, SH2D2A, SH2D3A, SH3BGRL3, SH3YL1, SIPA1, SKAP1, SKAP2, SLA2, SLAMF7, SLC15A4, SLC25A3, SLC25A6, SLC27A3, SLC2A3, SLC2A8, SLC35G1, SLC3A2, SLC40A1, SLC5A3, SLF1, SMAD3, SMAD7, SMAP1, SMCHD1, SMCO4, SMDT1, SMKR1, SMURF2, SND1, SNED1, SNRPG, SNU13, SNX6, SNX9, SOCS1, SOCS2, SOCS3, SOD1, SOD2, SORBS3, SORL1, SOS1, SPATS2L, SPCS2, SPINT2, SPOCK2, SPTAN1, SQOR, SRGN, SRP19, SRP72, SRPK2, SS18L2, SSR3, SSR4, ST6GALNAC1, ST8SIA6, STAM, STAT1, STAT4, STING1, STK17A, STK17B, STMN1, STN1, STOM, STRAP, STX11, SUB1, SUN2, SUSD3, SYNE1, SYNE2, SYNGR2, SYNM, SYPL1, SYTL2, SYTL3, TAB2, TAF9B, TAGLN2, TALDO1, TBC1D10C, TBC1D2B, TBC1D4, TBCD, TBKBP1, TBX21, TBXAS1, TC2N, TCEA3, TCEAL4, TCF7, TENT5A, TESPA1, TFDP2, TGFBR2, TGFBR3, TGIF1, THEM4, THOC3, THYN1, TIAM1, TIFA, TIGIT, TIMP1, TKT, TKTL1, TLE5, TMA7, TMBIM4, TMED2, TMEM106B, TMEM123, TMEM154, TMEM156, TMEM167A, TMEM35B, TMEM45B, TMIGD2, TMSB10, TMX4, TNFAIP3, TNFAIP8, TNFRSF18, TNFRSF1A, TNFRSF1B, TNFRSF25, TNFRSF4, TNFSF10, TNFSF13B, TNFSF8, TOMM7, TOX, TPI1, TPM4, TPRG1, TPT1, TRABD, TRABD2A, TRADD, TRAF1, TRAM1, TRAT1, TRERF1, TRIB2, TRIM22, TRIM69, TRIQK, TRPS1, TRPV2, TSEN54, TSHZ2, TSPAN15, TSPAN2, TSPAN32, TSPO, TSTD1, TTC16, TTC38, TTC39C, TUBB4B, TUT4, TWF2, TXN, TXNIP, TYMP, U2AF1L4, UBA52, UBAC2, UBB, UBE2D3, UBE2E3, UBE2F, UBE2L6, UBXN11, UCHL3, UFC1, UGP2, UPF3A, UPP1, UQCRB, USP10, USP28, USP36, UTS2, UXS1, VAMP2, VAMP8, VBP1, VDAC2, VGLL4, VIM, VNN2, VOPP1, VSIG1, WDR46, WHRN, WIPF1, XBP1, XRCC5, XRCC6, XRN2, YARS1, YBX1, YIPF5, YPEL4, YWHAB, YWHAH, YWHAQ, ZBP1, ZBTB20, ZBTB38, ZC2HC1A, ZC3HAV1, ZCCHC18, ZEB2, ZFP36, ZFP36L1, ZFP36L2, ZNF524, ZNF593, ZNRF1, ZYX
Column: can-22-0112_table_s2_s4_s5_s6_and_s7_suppst2-st77.xlsx-Table_S5-Supplementary_Table_5
Caption: Supplementary Table 2, 4, 5, 6, 7  Click here for additional data file

Genes (87): APMAP, APOBEC3G, ATP8A1, BTG1, C12orf75, C1orf21, CCL4, CCL5, CD2, CHST12, CLEC2B, CLIC3, CMC1, CST7, CTSC, CTSD, CTSW, CXCR3, CXCR4, DNAJC1, DUSP2, EFHD2, F2R, FCRL6, FGFBP2, FYN, GNLY, GZMA, GZMB, GZMH, GZMK, GZMM, HCST, HLA-C, HLA-DPB1, HMGA1, HOPX, ITGA4, ITGB2, ITM2A, ITM2C, JUN, KLRG1, LAG3, LAPTM5, LBH, LDLRAD4, LITAF, LYAR, MATK, MRPL10, MT-ATP6, MT-CO1, MT-CO2, MT-CO3, MT-CYB, MT-ND2, MT-ND3, MT-ND4, MT-ND4L, NKG7, NSG1, OXNAD1, PAXX, PLAAT4, PLEK, PPP1R14B, PRF1, PRMT2, PTPN4, PYHIN1, RABGAP1L, RAP1B, RGCC, SAMD3, SELL, SEPTIN7, STK17A, STOM, SYNE1, SYTL2, TBCD, TNFAIP3, VAMP2, YWHAQ, ZEB2, ZNF683
Column: can-22-0112_table_s2_s4_s5_s6_and_s7_suppst2-st77.xlsx-Table_S6-Supplementary_Table_6
Caption: Supplementary Table 2, 4, 5, 6, 7  Click here for additional data file

Genes (106): A1BG, ALOX5AP, ANXA2, ANXA5, AQP3, ARHGAP15, BATF, BTG2, C1orf162, CAPG, CCR4, CCR6, CD55, CDKN1A, CDKN2D, CLU, CMTM6, COTL1, COX5A, CRIP2, CSGALNACT1, CTSA, CTSH, CYSLTR1, DDIT4, EMP3, FLT3LG, FUT7, FXYD5, FXYD7, GPR15, GPR171, GSTK1, H4C3, HLA-DRB5, ICAM2, ID3, IFI6, IFIT1, IFIT3, IFITM1, IFITM2, IFITM3, IFNGR2, IL32, IL6R, ISG15, ISG20, LDHB, LGALS1, LGALS3, LGALS9, LIMS1, LMNA, LMO4, LPAR6, LTB, MAL, MIF, MT2A, MX1, MX2, MYL12A, NDUFA12, NME2, OAS1, PABPC1, PASK, PCSK1N, PGK1, PI16, PIM2, PKM, PLEC, PLP2, PRDX1, PSME2, RAN, RCAN3, RCBTB2, RNASET2, RPL12, RPL4, RPLP0, S100A10, S100A11, S100A4, S100A6, SAMHD1, SAT1, SMDT1, STAT1, THOC3, TIMP1, TMEM123, TNFRSF4, TNFSF10, TRADD, TRAT1, TTC39C, TXN, TYMP, UBXN11, VIM, YBX1, YWHAB
Column: can-22-0112_table_s2_s4_s5_s6_and_s7_suppst2-st77.xlsx-Table_S6-Unnamed_7
Caption: Supplementary Table 2, 4, 5, 6, 7  Click here for additional data file

Genes (19): CCR7, CMTM8, DPP4, EEF1B2, FCMR, FOS, GIMAP4, GIMAP5, IL7R, KLRB1, MGAT4A, NELL2, PDCD4, PDE4D, PLSCR1, RPL9, SATB1, TCF7, TNFSF13B
Column: can-22-0112_table_s2_s4_s5_s6_and_s7_suppst2-st77.xlsx-Table_S6-Unnamed_14
Caption: Supplementary Table 2, 4, 5, 6, 7  Click here for additional data file

Paper: PMC9755963
